Paper: PMC6428103
Source: Rummagene, which extracts columns of genes from supplementary tables. Genes are given as human symbols even where the study used another organism, and not in the table's order.

Column: aging-11-101847-s003.xlsx-The_primers_designed_for_target-Unnamed_0; aging-11-101847-s004.xlsx-Primer_for_RT-PCR-Unnamed_0
Genes (11): PIK3R1 CXCL12 ITGB1 CDH5 PLCB1 EGFR IL6 BTRC PTPRC BDNF PDGFRB

Column: aging-11-101847-s001.xlsx-The_details_of_DMaGs-SYMBOL
Caption: for subsequent analysis (Figure 3). The details of the 669 genes are shown in **Supplementary Table 1**
Genes (668): CELSR3 RP1 SCGN P2RY14 CPLX1 LGI1 PCDHB16 TNFSF13B LGMN RYR3 PCDHB8 CDH23 CAMTA1 SLC19A1 FHOD1 ATF1 WDR72 GLRX2 ACAD8 ARMC2 NR1I2 CUL3 GDF10 IL7 TTLL11 TGFA NPAS4 OR1A1 GABRD ASB4 ITGB1 KLF5 RTN4 TRIM10 ACSL6 CABP2 MTMR10 ATP8B1 TRPM4 USP21 MAFF LTB4R GDNF ARHGEF10 RASSF1 MYT1L ACACA FSIP1 MUC2 LAMB3 FRMPD1 ATP10B TTC16 TRIM31 CHRFAM7A CAV2 FOLR3 CAMK2A MAPT RIMS2 AKAP12 GABRB1 ATP2C1 TXLNA FANCA TCF12 NCAM2 CACNA1C IDH2 ATM SCN5A ACOT7 ZPBP2 DICER1 SH2D4A SARDH KIF25 ELF5 OTOA PEMT PRKG2 POLD3 SLC5A8 SORBS1 MED12L PDZD2 CAST FXN NIPA1 PCDH12 CPOX AKR1C2 MAP4 CHRNB4 BMPR1A CEP15 KRT17 DHX9 ME3 DIP2A LIFR SCRN1 GLRA1 ZDHHC14 KCNH2 ADAMTS18 ADCY8 ANTXR1 CARD14 SEMA3D TCL1B GP5 VSX1 PRKD1 FSTL1 MMRN1 ESRRG RHPN2 MYB HLA-G PCDHA1 LIPC GNAS ZBTB7A PLCE1 MAP3K3 FGF11 RBAK C1QA LDLRAD3 FGF12 TNFRSF13B RARB IL16 RAB5C SLC7A11 TMEM100 PARVA C1orf21 RGS7 ANK3 RAG2 TGFBR1 SHANK2 CDH5 ENPP2 SLC9A2 PDLIM3 NFYC ZIC4 TJP2 PCDHB11 OR4K1 DHRS9 SAMD4A RDX BMP4 LNX1 RNF44 POLK CA10 POLR2C SLC43A3 ANLN TSPAN32 ETV5 RBM24 IL18BP ARHGEF10L MINPP1 CAB39L ADAM12 PCDHGB4 CASQ2 PIK3R1 F12 STMN1 ZBTB10 RTEL1 ROPN1B SYNE1 MOV10L1 TEAD1 EPHA6 TRNT1 SMOC2 CDKN1C COL20A1 TM4SF4 KRT23 LAMA4 SGCD ETS2 ARSB POFUT2 NR4A3 BCL2L14 ST3GAL6 MAPK4 PHF21A SYNE2 DGKE CALCB FRAS1 DCN PCDHB4 FBXL13 CHN2 RFPL2 DCP1A PPP5C CASR CYFIP1 PER3 CACNB2 CYP39A1 EBF3 PCDHB12 PCDHA2 OPCML NAV2 MBD6 RAPSN FMNL2 HEPHL1 PIGV ADRA2C APH1B CIROZ ACSL5 L3MBTL4 PXT1 SH3PXD2A CCL1 ADCY6 SUSD4 LHX1 ANKRD2 CAPN12 SLC23A2 PTPRN2 WRNIP1 NUAK1 WWOX FBXL14 EAF1 PCDH8 B4GALNT3 HESX1 OPA1 TACR1 GSTM5 ADSL MMRN2 KLHL20 TPD52L1 SLC44A1 NETO1 BTBD3 SLC22A17 CLDN6 ADM2 ATXN7L1 GHRL CYYR1 COMMD10 ANK2 RTBDN HMGCS1 CTNNAL1 ASPHD1 NAV3 FAM3C ARHGAP18 CEACAM8 OR2B2 PTGFRN FAT3 TRPM5 CPEB1 ANKRD17 IDE SLC35E4 MACF1 CD300C YIF1B HBA1 CDO1 OVCH2 KCNIP4 LZTFL1 CRYM SLC11A1 LRP1 LMO7 HAS1 ASXL2 C1orf52 FBXO27 SOX5 PHF20 GPS2 TNFRSF8 LRP4 ITPR2 ESR1 TUSC2 GPR88 ALDH1L1 SOX6 CNFN KY PLCB1 POT1 PEX10 LRIG3 BMPR1B ADAMTS2 PCDHGA1 NMU GNPTG NFASC TRERF1 CNNM2 SLC1A5 SLC6A3 MCHR2 CHID1 RTP1 GAPDH SLC25A29 XKR6 IRF7 BAIAP2 S100A6 S100A8 ANKS1B PPFIBP1 HTR2A PLAU WDSUB1 LYZ BTNL3 NMNAT2 DEFB114 POFUT3 BDH1 CRISP2 SENP7 PCDHA12 PDE6A PDE11A POR DCHS2 PTPN14 PDGFRB ZNF516 DDX20 EHF PITPNM2 KLC2 ST8SIA2 RASAL2 LRP1B DKK3 PTPN18 PHC2 IQSEC3 HECW2 MYL4 ELL2 USP6NL ERG PLA2G4D DCPS LCT ENTPD4 MAP6D1 IL6 KLHL6 SHE SPAG7 STAB1 PTPRR MDH2 KNDC1 ANK1 AMDHD2 EPAS1 MYT1 HECW1 WWTR1 HK1 ERCC8 RIMBP2 CPB2 RIOK1 CORT AURKB SDCBP2 CREM CKMT1B IL12B GABBR1 RALGPS1 MESP2 MYO5B THSD4 HSPA2 PKIG SLC27A2 KCNMA1 HBA2 ELAVL3 NHSL1 ABLIM1 ARHGEF3 KCNH7 FYN BCL11A NBEAL2 DGKA FAM111B STON2 COL13A1 EPB41L4B PPP2R2B SYT7 PHF14 ZNF304 TBC1D1 KALRN DNASE1L3 PLD1 ATP8B3 CDH13 A4GNT CNTNAP2 TRPV4 ABCG1 ASB2 RAB27A IGFBP1 POLR3B SPTBN1 PCGF2 LSR ITCH RPS23 CCDC77 BMP6 TRPC6 PCDHGB1 NTSR1 GNGT1 PGLYRP4 DEFB118 NRXN1 DST IVL RCN1 POU2F1 LMX1A BTRC MAP3K14 ZIM2 CDK5RAP1 PTPRD BAZ1B SUFU PRICKLE2 ZPLD1 RPL27A USP2 TOM1L1 PRDM10 VPS28 ABCC1 INPP5F SNTG1 PDE8B IGSF9 EYA3 ATP2A1 SBK1 ZNF300 NKG7 COL9A1 HOXC4 FIBCD1 MYO5A SLC25A2 CECR2 SCRT2 FZD6 SYN2 CABLES1 RCOR1 INA IL1R1 LAMB1 ITGBL1 RGL1 IQCE FBLN2 SLC5A1 MAGI2 PKIB STARD4 GPR142 LAMA3 PCDHA6 PRC1 CYP7B1 TPCN1 MYO6 KCNK9 COL12A1 CD274 TPM3 MKKS HLA-E SCNN1G PTPRC FMN2 SLC25A23 MATN2 SKIL ATG4D NR2E3 NEK3 APBB2 SENP6 FGD4 KIAA1549 PCDHB13 FGFR2 GLYATL2 S100A2 MASP2 MLF1 OR2B6 HTRA4 GABRR3 CDH24 CDSN IGFBP5 RUFY3 SYCE1 CDH8 DIP2C DNAH10 RHBDD1 ZFPM1 SERPINC1 CCL26 PCDHB9 CBLN4 IRX5 DNMT3B BDNF CXCL12 ACP5 PTF1A SYCP2 TRIM29 SLC9D1 EPB41L5 PPP2R2C GJA5 F2RL2 LRRFIP2 PHLDB1 PFKFB2 ZNF423 TBP TANC1 UNC5C ROPN1 USP10 KCNK10 SLC26A9 FREM2 NRP1 DUSP4 OTOF STXBP5 CDH26 LTBP3 LDB2 GPR26 TCIRG1 EVL SLC44A3 MITF GRIK1 DOCK4 MMP28 LEPR C1S MEGF11 TMEM87B NAGS GLT1D1 SDHA CMIP DENND2B DLX2 IL20 MAD1L1 CHML SYCP1 SCUBE3 SLC25A21 OXNAD1 SMN2 HHAT FAT4 KLHL8 ZNF648 BLK ZSWIM5 GPC6 UST VGLL2 OSMR LY9 KIF1B LRRFIP1 MCC DUSP5 HSP90AB1 SMAD9 PLEKHA5 SEL1L OR9Q1 FRG1 SLC7A7 RFT1 GFRA3 COXFA4L3 ADAMTS13 ATXN7 BNC1 B4GALT2 RGS12 CNR1 PHKG1 ERBB4 HS1BP3 STRA6 AURKC ENPEP GTF2IRD1 APOBEC2 CCL8 TMEM37 MGP EGFR AP2A1 YES1 KRIT1 JPH2 SVIL RFX4 KCNQ2 NR4A2 NRCAM
